Paper: PMC6884778
Gene lists read by software from the paper's tables and supplementary files (Rummagene). Names were converted to human gene symbols, whatever the organism studied; row order is not kept.

Column: 40425_2019_814_MOESM12_ESM.docx-0-Gene
Caption: Additional file 1. Supplemental materials and methods (Additional file **12**)  Additional file 12. Table S4. qRT-PCR primer sequences
Genes (7): ENTPD1, LAG3, CTLA4, PDCD1, ICOS, HAVCR2, EOMES

Column: 40425_2019_814_MOESM2_ESM.docx-0-Antibody
Caption: flow cytometry analyzer (BD LSR Fortessa, BD, CA). Data were analyzed by FlowJo software (v9.3.**2**)  Additional file 2. Table1. Anti-human antibodies used in flow cytometry (FACS) and multi-spectral immunohistochemistry
Genes (76): CD69, LAMP1, CXCR1, FAS, KLRB1, CD2, IL2, PECAM1, IL4, IRF4, B3GAT1, MCL1, CXCR4, ICAM1, CCR2, CCR5, IL3RA, CD9, ITGAE, ITGA1, CD4, BCL6, CD7, DPP4, SELL, CD28, CXCR5, CCR9, RUNX3, CD58, CD5, CXCR6, IL10RA, NT5E, CCR7, MYC, TBX21, CCR8, BCL2, CXCR3, IL10, CD84, CD6, NFATC1, SPN, CCR4, ENTPD1, IL9R, TNFRSF8, ICOS, BID, BATF, CD68, NFATC2, CD160, IL17A, CD274, HAVCR2, KLRK1, CX3CR1, CCR6, IL4R, CCR3, BAX, IL22, CD38, NCAM1, CCR1, CD27, CXCR2, TFRC, CD44, ACKR3, IL2RB, CCR10, CD8A
